Paper: PMC4279409
Gene lists read by software from the paper's tables and supplementary files (Rummagene). Names were converted to human gene symbols, whatever the organism studied; row order is not kept.

Column: oncotarget-05-10778-s001.pdf-1-Genes
Caption: CBX8 mRNA and protein levels in these tissues. As shown in Fig. 1A and **Supplementary Fig. S1A**
Genes (6): CBX8, CDKN1A, GAPDH, ITGB4, SESN1, TP53I3
